Gene lists read by software from the paper's tables and supplementary files (Rummagene). Names were converted to human gene symbols, whatever the organism studied; row order is not kept.

Genes (7): ALMS1 BBS2 CORO2B CRB1 LMO7 SLC3A1 ZNF17
Column: pone.0183081.s002.docx-0-Gene
Caption: candidate variants localize within these genomic ROH regions. These results can be found in **S2 Table**  ROH regions identified from WES data.Abbreviations: ROH, runs of homozygosity.(DOCX)  Click here for additional data file

Genes (51): AHI1 ALMS1 ARL6 B9D1 BBS1 BBS10 BBS12 BBS2 BBS4 BBS5 BBS7 BBS9 CC2D2A CEP290 DNAH11 DNAH5 DNAI1 DNAI2 DYNC2H1 EVC EVC2 GLIS2 GUCY2D IFT80 INVS IQCB1 LZTFL1 MKKS MKS1 NEK8 NME8 NPHP1 NPHP3 NPHP4 OFD1 PKD1 PKD2 PKHD1 RP1 RPE65 RPGR RPGRIP1L RSPH4A RSPH9 SDCCAG8 TCTN2 TMEM216 TMEM67 TRIM32 TTC8 WDPCP
Column: pone.0183081.s001.docx-0-Gene
Caption: the final list of variants, with a training set of 51 known ciliary genes (**S1 Table**)  List of common ciliary genes used as training set for prioritisation with Endeavour and ToppGene Suite tools.(DOCX)  Click here for additional data file

Paper: PMC5553726
